Source: Rummagene, which extracts columns of genes from supplementary tables. Genes are given as human symbols even where the study used another organism, and not in the table's order.

Genes (2300): A2M AASDH AASS ABCA10 ABCA12 ABCA13 ABCA6 ABCB1 ABCB11 ABCB4 ABCB5 ABCC9 ABCD2 ABHD17C ABL2 ACADL ACAP2 ACO1 ACOT12 ACOXL ACSS3 ACTL7B ACTR2 ACVR1C ACVR2A ADAM18 ADAM2 ADAM23 ADAM29 ADAM30 ADAM32 ADAMTS12 ADAMTS15 ADAMTS20 ADAMTS3 ADAMTS5 ADAMTS6 ADAMTS9 ADAMTSL3 ADARB1 ADCY1 ADCYAP1R1 ADGRB3 ADGRG6 ADGRL2 ADGRL3 ADGRL4 ADH4 ADORA1 ADRB2 AEBP2 AFF3 AFG1L AFG2A AGBL4 AGMO AGPAT4 AGR3 AGTPBP1 AGTR1 AHCYL2 AHR AIMP1 AJAP1 AK5 AKAP6 AKAP7 AKAP9 AKR1B10 AKT3 ALCAM ALDH1A1 ALDH1L2 ALG10 ALG10B ALKBH3 ALKBH8 ALX1 AMACR AMD1 AMN1 AMPH AMY1B ANAPC10 ANGPT1 ANGPTL1 ANGPTL2 ANGPTL3 ANK2 ANKIB1 ANKMY2 ANKRD17 ANKRD18B ANKRD28 ANKRD30B ANKRD30BL ANKRD34C ANKRD46 ANKRD50 ANKRD55 ANKRD7 ANKS1B ANO10 ANO3 ANO4 ANO5 ANTXR2 ANXA1 ANXA10 ANXA5 AOAH AOC1 AP1AR AP4E1 APAF1 APBB2 APC APP APPBP2 APPL2 AQP4 ARAP2 ARB2A AREG ARFGEF3 ARG1 ARHGAP15 ARHGAP18 ARHGAP20 ARHGAP24 ARHGAP42 ARHGEF26 ARHGEF28 ARHGEF38 ARHGEF7 ARID2 ARL14EP ARL4A ARL5A ARRDC3 ARSJ ART3 ASCC3 ASMTL ASPH ASPM ASXL3 ASZ1 ATAD2B ATF7IP ATG12 ATG4C ATG7 ATL1 ATL2 ATM ATMIN ATOH1 ATP10B ATP13A3 ATP8B4 ATRNL1 ATXN7L1 ATXN7L3B AUTS2 AXDND1 AZI2 B3GALNT2 B4GALT4 BAGE BAGE3 BANK1 BBS10 BBS5 BBS9 BCAP29 BCAS3 BCHE BCKDHB BDH2 BDNF BET1 BFSP1 BLTP1 BMP2K BMP3 BMP4 BMP5 BMPER BMPR1B BMPR2 BOC BOLL BORA BPGM BPNT2 BRINP3 BRIP1 BSX BTBD3 BTBD8 BTBD9 BTC BUB1B BZW2 C11orf87 C15orf40 C16orf46 C16orf78 C18orf54 C1orf162 C1orf21 C1orf226 C1orf94 C3orf49 C4BPA C4orf33 C4orf46 C4orf54 C5 C5orf47 C6 C6orf118 C6orf58 C7orf25 C7orf33 C8orf48 C8orf76 C8orf88 C9orf72 CA10 CA8 CAAP1 CACHD1 CACNA1E CACNA2D1 CACNA2D3 CADM2 CADPS2 CALB1 CALCR CALCRL CALD1 CALN1 CAMK1G CAMK2D CAMLG CAPN13 CAPN7 CAPS2 CAPZA2 CARD11 CARD18 CARTPT CASD1 CASP12 CASP4 CAVIN2 CAVIN4 CBLB CBLN1 CBLN2 CBLN4 CCDC102B CCDC138 CCDC141 CCDC148 CCDC150 CCDC152 CCDC178 CCDC179 CCDC190 CCDC192 CCDC196 CCDC39 CCDC59 CCDC68 CCDC71L CCDC81 CCDC83 CCDC91 CCN2 CCN6 CCNA1 CCND2 CCNG1 CCSER1 CCSER2 CD163 CD164 CD1D CD226 CD24 CD2AP CD302 CD34 CD36 CD55 CD59 CD5L CD86 CD8B2 CD96 CDC14C CDC27 CDC40 CDC42BPA CDC50B CDCA7 CDCA7L CDH10 CDH11 CDH12 CDH17 CDH18 CDH19 CDH2 CDH20 CDH6 CDH7 CDH8 CDH9 CDHR3 CDIN1 CDK13 CDK14 CDK5RAP2 CDK6 CDK8 CDKL1 CDKN2C CDO1 CDS1 CDYL CDYL2 CENPE CENPW CEP112 CEP128 CEP135 CEP162 CEP290 CEP350 CEP57 CEPT1 CERS6 CES5A CFAP161 CFAP20DC CFAP263 CFAP299 CFAP36 CFAP418 CFAP54 CFAP95 CFHR3 CFHR4 CFHR5 CFTR CGGBP1 CHD6 CHD7 CHD9 CHMP4C CHN1 CHN2 CHODL CHRM2 CHRM3 CHRNA7 CHST9 CHSY3 CLCC1 CLCN3 CLDN16 CLDN17 CLDN23 CLDN8 CLEC14A CLEC5A CLNS1A CLPB CLSTN2 CLVS2 CMAS CMC1 CNBD1 CNIH3 CNKSR3 CNOT2 CNR1 CNTN1 CNTN3 CNTN4 CNTN5 CNTN6 CNTNAP2 CNTNAP4 CNTNAP5 COBL COCH COL11A1 COL19A1 COL1A2 COL21A1 COL24A1 COL28A1 COL3A1 COL5A1 COL6A5 COL6A6 COL8A1 COMMD10 COMMD6 COMMD8 COP1 COPB1 COPS2 COPS8 COQ8A CORO1C COX18 COX7C COXFA4 CPA3 CPED1 CPHXL CPNE4 CPNE8 CPO CPOX CPSF6 CRACDL CRB1 CRBN CREB1 CREB5 CRISP3 CRISPLD1 CROT CRPPA CRYBG3 CRYZ CSE1L CSMD1 CSMD3 CSN3 CSNK1A1L CSNK1G3 CSPP1 CSRNP3 CSRP2 CST2 CSTF3 CTAGE8 CTBS CTH CTIF CTNNB1 CTNND2 CTSC CTSO CTTNBP2 CTTNBP2NL CTXN3 CWC22 CWC27 CWH43 CXCL1 CXCL3 CXCL6 CXXC1 CXXC4 CYB5R4 CYLC2 CYP20A1 CYP26B1 CYP2R1 CYP3A4 CYP3A5 CYP4F2 CYP51A1 CYP7B1 CYRIA CYSLTR2 CYYR1 DAAM1 DACH1 DAOA DAW1 DBF4 DBX2 DCAF4L2 DCBLD2 DCC DCDC1 DCDC2C DCHS2 DCLK2 DCLK3 DCN DCT DCUN1D1 DDAH1 DDI1 DDX10 DDX18 DDX60 DEFB112 DEFB114 DENND1A DENND2D DEPDC1 DEUP1 DGKB DHRS2 DHX29 DHX8 DIMT1 DIO2 DIPK2A DIRAS3 DISC1 DISP1 DKK2 DLC1 DLG2 DLGAP1 DLST DLX6 DMRT1 DMRT2 DMRTA2 DMRTB1 DMTF1 DMXL1 DNAH11 DNAH14 DNAH5 DNAH6 DNAH7 DNAH9 DNAJB4 DNAJB6 DNAJC21 DNASE2B DNER DOK5 DOK6 DORIP1 DPH5 DPH6 DPP10 DPP4 DPY19L2 DPY19L3 DPY19L4 DPYD DRD3 DROSHA DSC3 DSE DSEL DSG4 DST DTHD1 DTNA DTWD1 DYNAP DYNC1I1 DYNC2H1 DYNC2I1 DYNC2LI1 DYNLT5 DYSF DZIP3 E2F7 EBAG9 EBF2 ECT2 EDEM3 EDIL3 EDN1 EDNRB EEF1E1 EFCAB6 EFCAB9 EFNA5 EGFLAM EHBP1 EHF EIF3E EIF3F EIF3H EIF3M ELAPOR2 ELAVL2 ELF2 ELFN1 ELMO1 ELMOD2 ELOVL6 EMB ENDOD1 ENPP5 ENTPD1 EOMES EPB41L2 EPB41L4B EPC2 EPDR1 EPG5 EPGN EPHA3 EPHA4 EPHA5 EPHA6 EPHA7 EPHB1 EPM2A EPS8 EPYC ERAP2 ERBB4 ERGIC2 ERO1B ESD ESR1 ESRRG ETAA1 ETNK1 ETV1 ETV4 EXOC1 EXOC6B EYA1 EYA4 EYS F13B FABP5 FABP7 FAM110C FAM124B FAM135B FAM13A FAM151B FAM162B FAM170A FAM171B FAM174A FAM216B FAM227B FAM228B FAM237A FAM241A FAM3C FAM50B FAM76A FAM76B FAM78B FAM8A1 FANCL FANCM FASLG FAT1 FAT3 FAT4 FBN1 FBN2 FBXL13 FBXL17 FBXO15 FBXO21 FBXO28 FBXO30 FBXO33 FBXO4 FBXO5 FER FERD3L FEZ2 FEZF1 FGF10 FGF12 FGF14 FGF20 FGF5 FGF6 FGF7 FGL2 FHIT FHL2 FIGN FKBP14 FLRT3 FMO3 FNBP1L FNDC3A FNDC3B FNIP2 FOLH1 FOXA1 FOXK1 FOXP1 FOXP2 FPR3 FREM3 FRG2 FRMD5 FRYL FRZB FSCB FSHR FSTL5 FTMT FUT4 FUT9 FXR1 FYB1 FZD1 FZD3 GAB4 GABRA2 GABRA6 GABRB1 GABRB2 GABRG1 GABRG2 GABRR1 GADL1 GALC GALNT11 GALNT13 GALNT14 GALNT17 GALNT3 GALNT5 GALNT7 GAPVD1 GARIN6 GARS1 GAS2L3 GBA3 GBE1 GC GCA GCFC2 GCNT1 GCSAM GDE1 GFM2 GHSR GIMAP5 GIMAP8 GIMD1 GIN1 GJA1 GJA4 GJE1 GK5 GLCE GLI3 GLIPR1 GLIPR1L2 GLMN GLP1R GLRB GLS GLYAT GMDS GMNN GMPPB GNA14 GNAI1 GNAT3 GNB4 GNG11 GNG12 GNPDA2 GOLGB1 GOLIM4 GORAB GPAT3 GPATCH2 GPATCH2L GPC5 GPC6 GPD2 GPHN GPM6A GPR141 GPR149 GPR183 GPR22 GPR37 GPR52 GPR85 GPRC6A GPRIN3 GPX5 GRAMD1C GRAMD2B GRB10 GRB14 GREB1L GREM2 GRHPR GRIA1 GRIA2 GRIA4 GRID2 GRIK2 GRIN2B GRIN3A GRIP1 GRK3 GRM1 GRM3 GRM5 GRXCR1 GSAP GSDME GSK3B GTF2B GTF2F2 GTPBP10 GUCY1A2 GUCY1B1 GUSB GXYLT1 GXYLT2 GYPA GYPB GYPC GZMB HACE1 HADHB HAO1 HAPLN1 HAS2 HBP1 HCFC2 HCN1 HCN4 HCRTR2 HDAC9 HDDC2 HDGFL1 HDIP1 HEBP2 HECTD1 HECW1 HELQ HENMT1 HEPACAM2 HERC1 HESX1 HFM1 HGF HHIP HIBADH HLA-DRB5 HMCN1 HMG20A HMGCLL1 HMHB1 HMMR HMSD HNF4G HNRNPD HOOK1 HOXA1 HPGD HPS3 HRH4 HS3ST3A1 HS3ST5 HS6ST3 HSD17B12 HSD17B4 HSF2 HSPA13 HSPA4L HTATIP2 HTN1 HTR1A HTR1B HTR1E HTR1F HTR2A HUNK IBSP IBTK ICA1 ICA1L ICE1 ICOS IFIH1 IGF2BP3 IGFBP3 IGSF11 IL12RB2 IL15 IL1R1 IL1RAP IL20RB IL22RA2 IL26 IL7 IL7R IMMP2L IMPG1 ING3 INHBA INPP4B INSM2 INTS10 INTU INVS IPCEF1 IPO5 IPO8 IQCB1 IQUB IRAG2 IRAK1BP1 IRGM IRS1 IRS2 IRX1 IRX6 ISL1 ISM1 ITGA1 ITGA2 ITGB3BP ITGBL1 ITPRID1 ITPRID2 IZUMO3 JPH1 JRKL KATNAL1 KBTBD12 KCNAB1 KCNC2 KCND2 KCNE4 KCNH5 KCNH7 KCNIP4 KCNJ1 KCNJ13 KCNJ2 KCNJ3 KCNK2 KCNMB2 KCNMB4 KCNN2 KCNS2 KCNT2 KCNU1 KCNV1 KCTD15 KCTD16 KCTD3 KDM3A KHDRBS2 KIAA0040 KIAA0319 KIAA0825 KIF21A KIF2A KIF2B KIFAP3 KIT KITLG KLF14 KLF4 KLF5 KLF9 KLHL1 KLHL14 KLHL24 KLHL29 KLHL32 KLRC1 KLRC4 KLRC4-KLRK1 KMT2C KMT2E KNTC1 KRAS KRR1 KRTAP21-1 KRTAP9-7 KSR2 KTN1 KYNU L3MBTL3 LAMA2 LAMA3 LAMB1 LARGE1 LARP1B LARP7 LBR LCA5 LCE1A LCMT2 LCORL LDAH LDB2 LECT2 LEF1 LEPR LGI1 LGSN LHFPL3 LHX8 LIFR LIG4 LILRA2 LILRA5 LILRB1 LIMA1 LIN28B LIN7A LIN9 LINGO2 LIPC LIPI LMAN2L LMBRD1 LMNTD1 LMO3 LMX1A LOC102725191 LONP2 LORICRIN LPAR1 LPXN LRATD1 LRATD2 LRBA LRFN5 LRGUK LRIG3 LRP1B LRRC14B LRRC30 LRRC32 LRRC39 LRRC3B LRRC40 LRRC49 LRRC4C LRRC7 LRRC70 LRRC72 LRRC9 LRRCC1 LRRD1 LRRIQ1 LRRIQ3 LRRK2 LRRN1 LRRN3 LRRTM1 LRRTM3 LRRTM4 LSAMP LSM14A LSM8 LUM LUZP2 LYPLAL1 LYSMD3 MAB21L1 MAB21L2 MACC1 MACROD2 MAD1L1 MAD2L1 MAEL MAF MAL2 MAML3 MAN1A1 MAN2A1 MANBA MANEA MAP10 MAP1LC3C MAP2 MAP2K5 MAP3K1 MAP3K2 MAP3K4 MAP3K7 MAP4 MAP9 MAPK13 MAPKBP1 MAPRE2 MARCHF1 MARCHF11 MARCHF4 MAST4 MAT2B MB21D2 MBL2 MBNL1 MC2R MC4R MCHR2 MCM6 MCTP2 MDFIC MDGA2 MDH1 ME1 MECOM MED30 MEF2A MEF2C MEI4 MEIKIN MEIS2 MEOX2 MEP1A MEP1B MEPE METAP2 METTL4 METTL9 MEX3B MGAT4C MGST1 MICAL2 MICU3 MINAR1 MINAR2 MINDY4 MINPP1 MIOS MITF MIX23 MKLN1 MLIP MLNR MMP16 MMRN1 MMS22L MMUT MNS1 MOB3B MOCS1 MON2 MOV10 MOXD1 MPC2 MPHOSPH6 MPLKIP MPPED2 MROH2B MROH9 MRPL32 MRPS30 MS4A14 MS4A8 MSANTD4 MSR1 MSRA MSRB3 MSTN MT1HL1 MTCL3 MTDH MTERF1 MTF2 MTHFS MTPN MTREX MTRR MTUS2 MTX2 MTX3 MUC19 MUSK MYCT1 MYF6 MYH15 MYH8 MYO16 MYO1B MYO1D MYO3B MYO6 MYT1L NAA11 NAALADL2 NABP1 NACA2 NADK2 NALCN NALF1 NAMPT NANOS1 NAP1L5 NAV3 NBAS NBEA NCALD NCAM2 NCKAP1 NDC1 NDFIP1 NDST3 NDST4 NDUFAF4 NEB NECTIN3 NEDD1 NEGR1 NEIL3 NEK1 NEK10 NEK11 NEK7 NELL1 NELL2 NEUROD6 NEUROG2 NFATC1 NFIL3 NFKB1 NGF NHLH2 NHLRC3 NIPBL NKAIN2 NKAIN3 NLGN1 NLK NMBR NME8 NMNAT3 NMUR2 NOAZFP NOBOX NOL10 NOL4 NOL7 NOVA1 NOX4 NPAS3 NPBWR1 NPFFR2 NPSR1 NPVF NPY NR1I2 NR2E3 NR2F2 NR3C1 NR3C2 NREP NRF1 NRG1 NRG4 NRIP1 NRP2 NRSN1 NRXN1 NRXN3 NSD3 NSL1 NSMAF NTN4 NTS NUAK1 NUDCD1 NUDT12 NUDT7 NUMB NUP205 NUP35 NUPR2 NXPE2 NXPH1 NXPH2 NYAP2 OCA2 OLA1 OLFM3 OLIG3 OMA1 OOSP2 OPCML OPRK1 OPRM1 OR10AD1 OR10AG1 OR10D3 OR10G7 OR10H3 OR10R2 OR10V1 OR11H12 OR11H2 OR12D3 OR13D1 OR13F1 OR13G1 OR14A16 OR14C36 OR14J1 OR1C1 OR1E2 OR1N2 OR2A12 OR2A14 OR2A2 OR2A5 OR2AG1 OR2B2 OR2B3 OR2F1 OR2L5 OR2M3 OR2M4 OR2M7 OR4A47 OR4A5 OR4C15 OR4C6 OR4E1 OR4K1 OR4K14 OR4L1 OR4N5 OR4Q2 OR4Q3 OR51A4 OR51B4 OR51F1 OR51Q1 OR52B4 OR52N5 OR56B4 OR5AR1 OR5B12 OR5D13 OR5D16 OR5I1 OR5K4 OR5M9 OR5P2 OR5T2 OR5T3 OR6C1 OR6C65 OR6C68 OR6K2 OR6M1 OR7C2 OR7G1 OR8D1 OR8I2 OR8J1 OR8J3 OR8K1 OR9A2 OR9A4 OR9K2 ORC2 ORC4 ORC5 ORMDL1 OSBPL1A OSMR OSTF1 OTOGL OTOL1 OTOR OTUD4 OTUD7A OXCT1 OXR1 OXTR P2RY1 P2RY10 PABPC4L PACRG PAG1 PAK2 PAK5 PALLD PAM PAPPA2 PAPSS1 PARD3B PARP15 PARP8 PAWR PAX6 PBX1 PBX3 PCBP3 PCDH10 PCDH17 PCDH20 PCDH7 PCDH9 PCDHA3 PCDHAC2 PCDHB10 PCDHGA2 PCED1B PCLO PCM1 PCMTD1 PCNX1 PCNX4 PCP4 PDCD6IP PDE12 PDE1A PDE1C PDE3A PDE3B PDE4B PDE4D PDE5A PDE7A PDE8A PDE8B PDGFC PDGFD PDHA2 PDK4 PDSS2 PDZRN4 PEG10 PELO PENK PEX1 PEX2 PF4 PFN2 PGAP1 PGM3 PGR PHACTR1 PHACTR3 PHF14 PHF3 PHLDA1 PHLDB2 PHTF1 PHTF2 PI15 PIAS2 PICALM PID1 PIGN PIK3C2G PIK3C3 PIK3CB PIK3R1 PIP PIP4P2 PIWIL1 PKHD1L1 PKIA PKN2 PLAC8 PLAG1 PLCB1 PLCB4 PLCH1 PLCXD3 PLCZ1 PLD5 PLEKHA5 PLEKHG7 PLG PLK2 PLK4 PLPP5 PLPPR1 PLPPR4 PLPPR5 PLRG1 PLSCR2 PLSCR4 PMAIP1 PMCH PMFBP1 PNMA2 PNPT1 POC5 PODXL POFUT3 POGK POLE4 POLQ POLR1F POLR2M POM121L12 POMZP3 PON1 PON2 PON3 POP4 POPDC1 POSTN POT1 POTEA POU1F1 POU2F1 POU4F1 POU6F2 PPA2 PPARGC1A PPDPFL PPFIA2 PPIC PPIP5K2 PPM1L PPP1CB PPP1R12A PPP1R17 PPP1R1C PPP1R3A PPP1R3B PPP1R9A PPP2R2B PPP2R3A PPP2R5E PPP4R3B PPP5C PRCP PRDM13 PRDM5 PRDM9 PRELID2 PRELID3B PREX2 PRG4 PRH2 PRICKLE2 PRIMPOL PRKAA2 PRKACB PRKAG2 PRKCH PRKD1 PRL PRLR PRMT2 PROKR2 PROX1 PRPF40A PRPS1L1 PRR15 PRR16 PRR20A PRR20B PRR4 PRRG4 PRSS1 PRSS12 PSG1 PSG3 PSMC1 PSMD1 PTAR1 PTBP2 PTCHD4 PTGER4 PTGS2 PTH2R PTN PTPDC1 PTPN12 PTPN13 PTPN3 PTPRC PTPRO PTPRQ PTPRR PTPRZ1 PTRH2 PURG PWP2 PXDNL QPCT QTMAN R3HDM2 RAB27B RAB28 RAB2A RAB2B RAB31 RAB32 RAB38 RAB39A RAB3GAP1 RABGAP1L RAD51AP1 RAD51AP2 RAD51B RAG2 RALGAPA2 RALYL RAMP3 RANBP17 RAP1GDS1 RAP2B RAPGEF2 RAPGEF5 RAPGEF6 RARB RASAL2 RASEF RASGEF1C RASSF10 RASSF6 RASSF9 RB1 RBBP8 RBFOX1 RBM26 RBM27 RBM43 RBM46 RBMS3 RBMXL2 RC3H2 RCAN2 RCHY1 RD3L REDIC1 REEP5 REL RELCH RELN RERGL RETNLB RFC3 RFPL4B RFX6 RFXAP RGCC RGMA RGMB RGS17 RGS18 RGS21 RGS4 RGS6 RGS7BP RHOH RHOJ RHOU RIC1 RICTOR RIMS1 RIMS2 RIOK1 RIOK2 RIT2 RNASEL RNF133 RNF148 RNF150 RNF17 RNF180 RNF182 RNF217 RNF32 RNGTT ROBO1 ROBO2 ROCK1 RORA ROS1 RP1 RPAP2 RPAP3 RPE RPL10L RPRM RPS13 RPS29 RPS6KA2 RRP15 RSPO2 RSPO3 RTN4 RTTN RUNX1 RUNX1T1 RUNX2 RXYLT1 SACK1B SACS SAMD4A SAMD9 SAMD9L SAMTOR SAP30 SASH1 SATB1 SATB2 SAV1 SAYSD1 SBF2 SC5D SCAI SCAPER SCFD1 SCG2 SCG5 SCGB2B2 SCIN SCLT1 SCN2A SCN3A SCN7A SCN9A SCYL2 SCYL3 SDHAF3 SDHAF4 SDK1 SDR42E1 SEC61G SEC63 SELENOP SEM1 SEMA3A SEMA3C SEMA3D SEMA3E SEMA6D SEMG1 SENP8 SEPTIN11 SERGEF SERPINB7 SERPINE2 SESTD1 SETD7 SETMAR SGCG SGCZ SH3BP4 SH3YL1 SHISA2 SHOX SI SIAH3 SIKE1 SIM1 SIPA1L1 SIPA1L2 SKAP2 SKIC3 SLAIN1 SLC10A2 SLC10A5 SLC10A6 SLC10A7 SLC12A2 SLC12A6 SLC13A1 SLC14A1 SLC16A7 SLC17A6 SLC1A3 SLC24A5 SLC25A13 SLC25A26 SLC25A40 SLC26A5 SLC26A7 SLC2A12 SLC2A13 SLC30A10 SLC30A7 SLC35A3 SLC35B3 SLC35B4 SLC35F4 SLC35G3 SLC38A1 SLC38A11 SLC39A10 SLC40A1 SLC44A3 SLC44A5 SLC4A10 SLC5A12 SLC5A7 SLC5A9 SLC66A3 SLC6A15 SLC71A1 SLC7A8 SLC8A1 SLC9A2 SLC9A4 SLC9A9 SLC9B1 SLCO1A2 SLCO1B1 SLCO1B3 SLCO4C1 SLCO6A1 SLF1 SLFN12L SLIT2 SLITRK1 SLITRK3 SLITRK6 SLN SMARCA2 SMC2 SMIM14 SMIM17 SMIM30 SMPDL3A SMR3B SMURF1 SMURF2 SMYD2 SNAI2 SNTG1 SNX10 SNX13 SNX16 SNX25 SNX7 SOBP SOCS5 SORBS1 SORL1 SOS1 SOSTDC1 SOWAHB SOX17 SOX5 SOX6 SP100 SP4 SPACA3 SPAG1 SPAG16 SPAG17 SPATA16 SPATA18 SPATA31D1 SPATA4 SPATA7 SPEF2 SPESP1 SPHKAP SPINK1 SPINK5 SPINK7 SPMAP2L SPMIP7 SPOCK3 SPOPL SPRED1 SPRR2F SPRY1 SPRY2 SPTA1 SPTBN1 SPTLC3 SPTSSB SQLE SRD5A3 SRI SRP19 SRP72 SRPK2 SRSF1 SS18 SSBP1 SSBP2 SSTR4 SSX2IP ST18 ST6GAL1 ST6GALNAC5 ST8SIA1 ST8SIA4 STAC STARD13 STARD3NL STARD4 STATH STK17A STK3 STMN2 STMN4 STOX2 STPG2 STRA8 STRIT1 STRN STX19 STXBP5L STXBP6 SUCLG2 SUCNR1 SUGCT SULF1 SULT1B1 SULT1E1 SUPT3H SVEP1 SVOPL SWT1 SYCP1 SYDE2 SYK SYNE1 SYNPO2 SYNPR SYPL1 SYT1 SYT10 SYT14 SYT4 TAC1 TACR1 TACR3 TAF1B TAFA1 TAFA2 TAFA5 TANC2 TARBP1 TARP TARS1 TAS2R16 TAS2R38 TAS2R39 TAS2R42 TAS2R46 TAS2R7 TASOR TASP1 TAX1BP1 TBC1D19 TBC1D32 TBC1D4 TBC1D5 TBCE TBCEL TBK1 TBL1XR1 TBX15 TBX4 TCF12 TCF4 TDRD15 TDRD5 TEAD1 TECRL TEFM TEK TEKT5 TENM2 TENM3 TENM4 TENT5A TERF1 TES TESK2 TESPA1 TET2 TEX10 TEX29 TEX47 TEX9 TFAP2B TFAP2D TFDP2 TFEC TFG TFPI TGFBR1 TGM2 THAP2 THEMIS THOC1 THSD4 THSD7A TINAG TJP1 TKTL2 TLE1 TLE4 TLL1 TLR1 TLR2 TLR4 TM2D1 TM4SF18 TM4SF20 TMA16 TMC3 TMCC1 TMCO5A TMEFF2 TMEM106B TMEM114 TMEM117 TMEM132B TMEM135 TMEM144 TMEM161B TMEM167A TMEM168 TMEM177 TMEM178B TMEM196 TMEM225B TMEM229A TMEM244 TMEM247 TMEM260 TMEM267 TMEM38B TMEM41A TMEM65 TMEM74 TMEM87B TMPPE TMPRSS15 TMTC2 TMX3 TMX4 TNFAIP8 TNFRSF21 TNFSF13B TNFSF18 TNIP3 TNPO1 TNRC6A TOGARAM1 TOM1L1 TOMM7 TOX TP63 TPD52L1 TPK1 TPRG1 TPTE TRA2A TRAM1L1 TRAPPC8 TRAT1 TRDN TREML4 TRHDE TRHR TRIB2 TRIL TRIM38 TRIM64C TRIP11 TRIQK TRMT10B TRMT11 TRMT5 TRPA1 TRPC4 TRPM3 TRPM6 TRPS1 TSC22D1 TSC22D2 TSEN15 TSGA10 TSGA13 TSHZ2 TSLIG3B TSLP TSN TSPAN12 TSPAN8 TSPAN9 TSTD3P TTC13 TTC28 TTC29 TTC6 TTN TUBA1A TUSC1 TUSC3 TWIST1 TXNRD3 TYR TYW5 UBA6 UBE2D3 UBE2E2 UBE2E3 UBE2J1 UBE3C UBE3D UBLCP1 UBR1 UCHL3 UFL1 UFM1 UGGT2 UGT2A1 UGT2B10 UGT2B11 UGT2B15 UGT2B4 UGT2B7 UGT8 ULK4 UNC13C UNC5C UNC5D UNC79 UPP1 UQCRFS1 USH2A USP1 USP12 USP14 USP16 USP25 USP37 USP40 USP47 USP53 UTP20 UTS2B VAMP4 VANGL1 VAV3 VCAN VCPIP1 VEGFC VGLL3 VIP VIPR2 VOPP1 VPS13A VPS13B VPS13C VPS13D VPS41 VPS50 VPS8 VRK2 VSNL1 VSTM2A VTA1 VWA3B VWC2 VWC2L VWDE WASL WDFY2 WDPCP WDR17 WDR27 WDR36 WDR43 WDR49 WDR7 WDR70 WDR72 WDR75 WDSUB1 WIPF3 WIPI2 WNT16 WNT2 WNT2B WNT3A XIRP2 XKR4 XKR9 XPO7 XRRA1 YAP1 YIPF7 YTHDC2 ZAR1 ZBBX ZBTB14 ZBTB16 ZBTB18 ZBTB20 ZBTB43 ZC3H11D ZC3H6 ZC3HAV1L ZCCHC2 ZCCHC4 ZCCHC7 ZDHHC17 ZFAND5 ZFHX4 ZFPM2 ZIC4 ZMAT1 ZMYM2 ZNF117 ZNF12 ZNF148 ZNF180 ZNF184 ZNF208 ZNF221 ZNF226 ZNF235 ZNF253 ZNF257 ZNF273 ZNF280D ZNF326 ZNF385B ZNF385D ZNF397 ZNF407 ZNF420 ZNF431 ZNF45 ZNF462 ZNF479 ZNF507 ZNF510 ZNF521 ZNF527 ZNF543 ZNF546 ZNF569 ZNF583 ZNF616 ZNF621 ZNF626 ZNF648 ZNF66 ZNF675 ZNF676 ZNF679 ZNF708 ZNF714 ZNF716 ZNF717 ZNF718 ZNF722 ZNF723 ZNF724 ZNF726 ZNF727 ZNF729 ZNF735 ZNF736 ZNF738 ZNF780A ZNF780B ZNF782 ZNF804A ZNF804B ZNF805 ZNF836 ZNF85 ZNF850 ZNF883 ZNF91 ZNF92 ZNF98 ZNF99 ZNHIT6 ZP4 ZPBP ZPLD1 ZSCAN20 ZSCAN5A ZSWIM2 ZSWIM6 ZUP1
Column: pnas.2202015119.sd06.xlsx-Sheet1-Co-targets_humanHGG_Sox9_H3K27ac

Genes (415): ABCA13 ABO ABT1 ADCYAP1 ADGRL3 AGBL1 AGBL4 AGR3 AIDA AKR1E2 ALKBH8 ALYREF AMPH ANKRD28 ANXA10 APBA2 ARHGEF26 ARRDC3 ASAP2 ASB9 ASCC3 ATXN7L3B AVPR1A AXIN2 BAMBI BCAS1 BCHE BEGAIN BEX3 BMPR1B BRINP3 C19orf12 C1GALT1 C1orf53 C2orf78 C7orf25 CACNA1E CACNA2D1 CATSPERE CCDC138 CCDC71L CCDC85A CCL21 CCNG1 CCNH CD244 CDC42SE2 CDH10 CDH12 CDH20 CDH7 CDK5RAP2 CDK6 CDK8 CEACAM21 CELF2 CENPC CENPW CHD2 CHD9 CHIA CHL1 CHN1 CHODL CLASP2 CLCN3 CLDN34 CNGA2 CNTN5 COBL COG5 COL11A1 COL19A1 CR2 CRISP3 CSF2RA CSMD3 CSNK1E CTAG1A CTAG1B CTAG2 CWC22 DACH1 DACH2 DAD1 DCBLD2 DCC DEFA1 DEFA1B DEFA3 DEFA4 DEFA5 DEFA6 DENND1B DIP2C DOCK2 DPY19L1 DTWD1 DYNLL1 EFNA5 EIF4G2 ENPP4 EPHA3 EPHA7 EYA1 EZH2 FAM107A FAM171A1 FAM174A FAM91A1 FAM9A FAM9B FAM9C FAR2 FBXL3 FBXW12 FBXW4 FCHO1 FGF14 FLRT3 FMO1 FOXG1 FOXP2 FRMD4A FRYL FSD1L FSTL5 FZD8 G6PD GABRB3 GABRG2 GASK1B GBP2 GBP6 GMNC GOT2 GPAM GPC6 GPHN GPM6A GPR174 GPRIN3 GRID1 GRID2 GRIK2 GRIN3A GRM5 GRPR GSDMA GSTO1 GTF2A1L GTF2IRD1 GTF3C3 H2AB1 H2AB2 H2AB3 HACE1 HDX HERC2 HERC6 HIRA HLA-E HNF4G HPSE2 HS3ST5 HSPB3 IFNK IFTAP IGFBP7 IGHMBP2 IL1B IL1RAP INS ITGBL1 ITLN1 ITM2A JMJD1C KBTBD8 KCNH5 KCNMB2 KCTD16 KHDRBS2 KIAA0825 KIF1B KIF2B KIF2C KLF12 KLF6 KLHL1 KTI12 LARGE1 LARS2 LIMCH1 LINGO2 LITAF LMNB1 LRRC4C LRRIQ3 LRRN1 LYZL1 LYZL2 MAGEB18 MALRD1 MANEA MAOA MAP2 MARCHF1 MBLAC1 MDGA2 MFSD8 MGAM MID1 MIPEP MLLT3 MME MMP16 MMS22L MMUT MNDA MOCS1 MORC1 MPLKIP MRGPRX1 MRGPRX2 MRGPRX3 MRGPRX4 MROH2A MTPN MTTP MYF6 MYOM2 MZT1 NAALADL2 NAMPT NAT1 NAT2 NBEA NCAM2 NDN NDST4 NDUFB3 NECTIN3 NFIB NKAIN3 NLRP4 NOVA1 NRF1 NRXN1 NTRK3 NXPH1 OASL OBP2A OBP2B OR1F1 OR2AK2 OR6C70 OR7A10 OR7A17 OR7A5 OR8K3 OR9A2 P4HA2 PAIP2 PAK3 PAPSS1 PCDH7 PCYT1B PDE4B PELI1 PEX2 PGK2 PIGK PIGU PISD PIWIL1 PKNOX1 PLA2G4A PLA2R1 PLCB4 PLEKHG1 POLR3K POP4 POTEA PPP2R2B PRAMEF1 PRAMEF10 PRAMEF11 PRAMEF12 PRAMEF13 PRAMEF14 PRAMEF15 PRAMEF17 PRAMEF18 PRAMEF19 PRAMEF2 PRAMEF20 PRAMEF25 PRAMEF26 PRAMEF27 PRAMEF33 PRAMEF4 PRAMEF5 PRAMEF6 PRAMEF7 PRAMEF8 PRAMEF9 PRDM2 PRL PTPRN2 RALYL RAP2B RAPGEF2 RNF217 RNPC3 RPL27A RPRM RPS29 RUNDC3B SACK1B SATL1 SBF2 SEL1L SEPTIN7 SERPINB6 SERPINB8 SERPINB9 SETD1B SFTPD SH3GL3 SIRPA SIRPB1 SIRPG SLC10A2 SLC13A1 SLC16A14 SLC30A4 SLC35F5 SLC4A4 SLC6A15 SLC8A3 SLITRK5 SLITRK6 SMARCA1 SMC5 SMIM10L1 SMIM31 SNTG1 SOCS6 SORCS2 SOS2 SOX5 SP110 SPAG17 SPAG9 SPEN SPIN2A SPIN2B SPIN4 SPOCK3 SPOP SRRM4 SRSF4 ST6GAL2 STK3 STXBP5 STXBP6 SYCP3 SYTL2 TACR3 TBC1D5 TBCK TCP10L TENM4 TIGD2 TMC1 TMED10 TMEFF2 TMEM18 TMEM267 TMEM47 TMEM72 TPTEP2-CSNK1E TRAM1L1 TRIM24 TRIP4 TRPC6 TRPM8 TSN TSPYL5 UBC UGT8 UQCRB VAV3 VGLL2 VN1R5 VPS33A VPS45 VSTM2A WASF3 WDR37 WDR44 WDR64 WDR70 ZC3H6 ZEB2 ZHX3 ZNF143 ZNF34 ZNF605 ZNF608 ZNF618 ZNF700 ZNF878 ZSWIM2 ZWINT
Column: pnas.2202015119.sd01.xlsx-Sheet1-HGG_human_and_mouse_overlap

Genes (662): AATF ABLIM1 ABLIM2 ACAA1 ACADVL ACAT1 ACLY ACO2 ACOX1 ACTB ACTN1 ACTN4 ACTR1A ACTR1B ACTR2 ACTR3 ADAR ADD3 AFAP1L2 AFG2A AGRN AHCYL1 AHCYL2 AHNAK AHSG AIFM1 AIMP1 AKR7A2 ALDH1L1 ALDH7A1 ALDOA ALDOC ANAPC5 ANAPC7 ANK2 ANKFY1 ANXA1 ANXA6 AP1B1 AP1G1 AP2A1 AP2A2 AP2B1 AP2S1 APEX1 APOL2 ARF3 ARHGDIA ARHGEF5 ARHGEF6 ARMC3 ARPC2 ARPC3 ARPC4 ARPC4-TTLL3 ARPC5 ASAP3 ASPH ATP1B1 ATP1B3 ATP2A2 ATP2B4 ATP5F1B ATP5F1C ATP6V1A ATXN2L BAG3 BAG6 BBOX1 BCL7C BLM BLTP3B BRD4 C1QA C1QBP C1orf226 CA2 CACNG6 CAD CALML5 CAMK2D CAND1 CAP1 CAPRIN1 CAPZB CASK CAVIN1 CCAR1 CCAR2 CCDC6 CCDC88B CCT2 CCT3 CCT6A CCT8 CD2AP CD74 CD81 CD99 CDC16 CDC27 CDC42BPA CDC42BPB CDC5L CDH2 CDK2AP1 CERS1 CFH CHAMP1 CHD4 CHI3L1 CHL1 CHMP4A CKAP5 CKB CLIP2 CNDP2 CNOT12 CNP CNTLN COL12A1 COL14A1 COL18A1 COL28A1 COPA COPB1 COPB2 COPE COPG1 COPS3 COPS7A CPSF6 CPVL CREB3L2 CRKL CRMP1 CRTC1 CRYZ CSNK2A1 CSNK2A2 CSNK2B CSPG4 CSRP1 CSRP2 CTNNA1 CTNNA2 CTNNB1 CTNND1 CTTN CUL3 CUL5 CYB5R3 CYFIP1 DAB2IP DARS1 DBT DCAF7 DCLK1 DCLK2 DCTN1 DDAH1 DDB1 DDI2 DDX1 DDX17 DECR1 DHRS7 DHX15 DHX9 DLST DNAJA1 DNAJB11 DNAJC13 DNAJC16 DNM2 DOCK2 DOCK4 DOCK7 DPYSL3 DR1 DST DTNA DYNC1H1 DYNC1LI2 DYNLL2 DYNLRB1 DYNLRB2 ECH1 ECI2 EEA1 EEF1B2 EEF1D EEF1E1 EEF1G EIF2AK2 EIF2S1 EIF3B EIF3C EIF3G EIF3I EIF3J EIF3M EIF4A1 ELOC ENO1 EPS15 EPS15L1 ERH ERP29 ESYT1 ETFA EWSR1 EXOC3 EXOC4 EZR FABP5 FAM120A FAM120B FAM120C FAM89B FARP1 FARSA FASN FBL FCSK FGB FHL1 FILIP1 FILIP1L FLG2 FLNA FLNB FLNC FSBP FSD2 FUBP1 FUBP3 G3BP1 GANAB GAPDH GATAD2A GATAD2B GBP1 GET3 GET4 GFPT1 GIT2 GLUL GMIP GNAO1 GNAQ GNB4 GOLGA4 GOLGA5 GOLIM4 GOT2 GPX1 GRHPR GSDMA GSN GSTP1 GYG1 GYS1 GYS2 HACD3 HADHB HDAC1 HDAC2 HDLBP HEPACAM HK1 HLA-A HLA-B HLA-C HLA-DRA HLA-DRB1 HLA-G HMGCL HNRNPA0 HNRNPA1 HNRNPAB HNRNPD HNRNPDL HNRNPH1 HNRNPH3 HNRNPK HNRNPM HNRNPR HNRNPUL1 HP1BP3 HSD17B10 HSD17B12 HSP90AA1 HSP90AB1 HSP90B1 HSPA2 HSPA4 HSPA6 HSPG2 IARS1 IDH3A IFI16 ILF2 ILF3 INPP5D INPPL1 IPO5 IPO7 IPO9 IQCE IQGAP1 ITGAV IVD KANSL1 KCTD12 KCTD3 KHSRP KIF5B KIFC1 KLC1 KLHL29 KPNA3 KPNB1 KRT78 KRT81 KRT83 KRT85 KRT86 KTN1 LAMA4 LAMB1 LAMB2 LAMC1 LANCL1 LARP1 LARS1 LASP1 LGALS3 LGALS9 LLGL1 LOC102724594 LONP1 LRP1 MACF1 MAOB MAP1A MAP1B MAP2 MAP4K4 MAPK1 MAPRE1 MAPRE2 MAPRE3 MATR3 MBD2 MBD3 MCAM MDH1 MDH2 MEGF10 MIA3 MIDEAS MIF MLC1 MLEC MMAB MON2 MPO MSI1 MSI2 MSN MTA1 MTA2 MTHFD1 MYG1 MYL12A MYL12B MYL6 MYO18A NACA2 NACC2 NAP1L1 NAPG NCAM1 NCAN NDE1 NDRG2 NDUFC1 NF1 NFIA NGDN NID1 NID2 NIPSNAP2 NME1-NME2 NME2 NOL10 NONO NOS1AP NT5C2 NUMA1 ODF2 OGDH OTUD4 P4HB PABPC1 PABPC4 PABPN1 PAFAH1B2 PAICS PCBP1 PCBP2 PCMT1 PCMTD1 PDHB PDIA4 PDLIM3 PDLIM5 PDPN PEA15 PFN1 PFN2 PGAM1 PGAM4 PGK1 PHB1 PHB2 PHGDH PHLDA1 PLCD3 PLEKHA4 PNP POGZ POLR2B PON1 PON2 PPIB PPP1CA PPP1CB PPP1R21 PPP2CB PPP2R1A PPT1 PRDX4 PRDX6 PRKAR1A PRKCA PRKCSH PRKDC PRKRA PRMT1 PRMT5 PRPF19 PRRC2C PRUNE2 PSAT1 PSMA1 PSMA3 PSMA4 PSMA7 PSMC1 PSMC5 PSMC6 PSMD1 PSMD13 PSMD7 PSMD8 PSME1 PSME2 PTPRZ1 PUF60 PYGB PYGL QKI QRICH1 RAB10 RAB2A RAB5A RAB7A RABGAP1 RAC1 RACK1 RAD50 RALY RALYL RAPGEF1 RARS1 RBBP4 RBBP7 RBM33 RCOR3 RDH11 REPS1 RETREG2 RPAP3 RPL11 RPL13 RPL18 RPL18A RPL19 RPL23 RPL23A RPL27 RPL27A RPL29 RPL3 RPL4 RPLP1 RPN1 RPRD1B RPS10 RPS2 RPS20 RPS25 RPS4X RPS6 RPS9 RPSA RRBP1 RTCB RTN1 RTN3 RTN4 RTRAF RUFY1 RUVBL1 SALL2 SAMD9 SAMHD1 SAP30 SCD5 SCFD1 SCIN SCYL2 SDCBP SEC13 SEC23A SEC23IP SEC24C SEPTIN9 SERPINF1 SET SF3A1 SF3A3 SF3B1 SF3B2 SF3B3 SFPQ SH3KBP1 SHKBP1 SIN3A SKI SLC1A2 SLC1A4 SLC25A1 SLC25A5 SLC34A2 SMAD1 SMAD2 SMAD3 SMAD4 SMARCA2 SMARCA4 SMARCB1 SMARCC2 SMARCE1 SND1 SNRNP200 SNRPA SNRPD3 SNRPE SNRPF SNRPG SNX2 SNX8 SOD2 SOX8 SOX9 SPART SPEN SRGAP2 SRI SRP14 SSBP1 ST13 STAT3 STIM1 STOM STOML2 STRN3 SYN1 SYNCRIP TAF6 TAP1 TAP2 TCP1 TFG TFRC TIMM44 TIMM50 TJP1 TJP2 TKT TLN1 TMOD2 TMOD3 TMPO TMT1A TMX1 TNS1 TOLLIP TOM1L2 TOP2B TPI1 TPM1 TPM3 TPM4 TPP2 TPR TRAPPC3 TRIM25 TRIM33 TRIM9 TRIOBP TRPS1 TUBA4A TUBB8 TWF1 U2AF2 UBA1 UBL4A USO1 USP10 USP47 USP5 USP6NL USP9X VAC14 VASP VAT1 VCAN VCL VCP VDAC1 VPS18 VPS26B VWF WARS1 WASF2 WDCP WDR47 WDR5 WDR77 XPOT YLPM1 YWHAB YWHAE YWHAG YWHAH YWHAZ ZCCHC8 ZNF777
Column: pnas.2202015119.sd04.xlsx-Human-HGG-GeneSymbol

Genes (5): CDH11 CTNNB1 NLGN1 NRXN1 PTN
Column: pnas.2202015119.sd08.xlsx-ChIP-PCR_primer-Gene_symbol

Paper: PMC9303974
